Paper: PMC11816343
Source: Rummagene, which extracts columns of genes from supplementary tables. Genes are given as human symbols even where the study used another organism, and not in the table's order.

Column: cancers-17-00375.nxml-Table_1-HUGO_Term
Genes (46): ABL1, BRAF, CDK19, CDK8, CDKL2, CSF1R, DDR1, DDR2, EPHA2, EPHA6, EPHA8, FGFR1, FGFR2, FGFR3, FGFR4, FLT1, FLT3, FLT4, FRK, HIPK4, KDR, KIT, MAP2K5, MAP3K19, MAP3K20, MAP3K7, MAP4K4, MAPK11, MAPK14, MAPK15, MAPK9, MKNK2, MUSK, NTRK1, NTRK3, PDGFRA, PDGFRB, RAF1, RET, SLK, STK10, TAOK3, TEK, TIE1, TNIK, TNNI3K

Column: cancers-17-00375.nxml-Table_1-Previous_PK_Term
Genes (38): ABL1, BRAF, CDK8, CDKL2, CSF1R, DDR1, DDR2, EPHA2, EPHA6, EPHA8, FGFR1, FGFR3, FGFR4, FLT1, FLT3, FLT4, HIPK4, KDR, KIT, MAP2K5, MAP3K19, MAP3K20, MAP4K4, MAPK15, MAPK9, MKNK2, MUSK, NTRK1, NTRK3, RAF1, RET, SLK, STK10, TAOK3, TEK, TIE1, TNIK, TNNI3K

Column: cancers-17-00375.nxml-Table_1-UniProt_PK_Term
Genes (38): ABL1, BRAF, CDK19, CDK8, CDKL2, CSF1R, DDR1, DDR2, EPHA2, EPHA6, EPHA8, FGFR1, FGFR2, FGFR3, FGFR4, FLT1, FLT3, FLT4, FRK, HIPK4, KDR, KIT, MAP2K5, MAP3K20, MAPK11, MAPK9, MKNK2, MUSK, NTRK1, NTRK3, RAF1, RET, SLK, STK10, TAOK3, TEK, TIE1, TNIK
